Paper: PMC10565874
Gene lists read by software from the paper's tables and supplementary files (Rummagene). Names were converted to human gene symbols, whatever the organism studied; row order is not kept.

Column: mmc1.docx-1-Symbol
Caption: Multimedia component 1
Genes (20): ARG1, CCL2, CCR1, CCR2, CCR5, CDH13, CDKN1A, CX3CR1, CXCR4, FKBP5, IL10, IL1RN, NR4A3, PDCD1, SERPINB2, TFRC, TLR4, TLR7, TNFRSF1A, TRAF6
